Paper: PMC2720162
Source: Rummagene, which extracts columns of genes from supplementary tables. Genes are given as human symbols even where the study used another organism, and not in the table's order.

Column: v1.xml-Table_1-Receptor_or_Ligand_on_T_cell
Genes (14): BTLA, LAG3, CD274, HAVCR2, CD160, CD40LG, CD27, CTLA4, CD200R1, KLRC1, TNFSF14, ICOS, TNFRSF4, CD28
